Paper: PMC8261504 (part 145 of 183)
Source: Rummagene, which extracts columns of genes from supplementary tables. Genes are given as human symbols even where the study used another organism, and not in the table's order.

Column: ADVS-8-2101458-s006.xlsx-S_Table_8_1_TCGA-Unnamed_234
Caption: Supporting Table 8.1  Click here for additional data file
Genes (470): ABCB7, ADAM19, ADAMTS18, ADAMTS9, ADCY4, ADNP, AGAP1, AGK, AGT, AHCTF1, AK7, AKR1C3, ALS2, AMD1, AMFR, ANG, ANKRD34B, ANKRD39, ANKRD52, ANO6, ANXA9, APOBEC3B, APP, ARHGAP45, ARHGAP5, ARHGDIB, ARHGEF7, ARHGEF9, ARMC6, ASB15, ASF1B, ASNS, ATAD1, ATF2, ATP2B3, ATP6V1C1, AVEN, AVL9, BACE1, BATF3, BCL3, BCL7A, BDH1, BNIP3L, BST1, BUB1B, C1QA, C1RL, C4A, CACNB4, CALD1, CAP1, CCAR2, CCDC12, CCP110, CD180, CD24, CD247, CD300C, CD47, CD8B, CDC16, CDH5, CDK1, CDK5, CDK7, CDKN3, CEACAM5, CEBPD, CETN2, CFI, CHGA, CHN2, CLCNKA, CLIP1, CNP, COL16A1, COL2A1, COL4A4, COL6A1, CPE, CPNE7, CRIP1, CRISPLD2, CSF3, CSNK1E, CTNNB1, CXCR5, CYBB, CYP2S1, DAG1, DCP1A, DDIT3, DDRGK1, DDX52, DDX60, DECR2, DEDD2, DEFB119, DGKI, DGKZ, DHX9, DIMT1, DLST, DNAJC5B, DNM1, DPEP3, DUSP8, E2F8, EBNA1BP2, EDEM1, EDNRA, EFNB2, EIF2S1, EIF3F, EIF3K, ELFN2, EMP1, EN1, ENDOD1, ENPP2, ENTR1, EOLA1, EPB41L4B, ERAL1, ERCC2, ERG28, ERN1, EVC, EXOC3, EYA2, EYA4, FAM110A, FAM111A, FAM20A, FAM32A, FAXDC2, FGF3, FKBP1A, FKBP7, FLI1, FLNB, FLRT2, FNBP1, FOXA1, FYN, GAL3ST1, GALM, GALNT14, GAS6, GATA3, GDF15, GFPT1, GHITM, GINS2, GLA, GLDC, GLIPR2, GLMN, GNA11, GNL1, GPATCH2L, GPBP1L1, GPLD1, GPR101, GPR156, GRB10, GTF3A, GZMK, H2AX, H2BC11, H3C6, HCRT, HDAC9, HLA-A, HLTF, HNRNPUL1, HOXB6, HOXD9, HSD3B2, HSPA1B, HYAL2, ICAM1, ICAM2, IDH1, IDUA, IER2, IER3IP1, IFI27, IFIT1, IFIT2, IGFBP5, IKBKB, IL10, IL7, ING1, INS, INTS6, IPPK, IRF7, IRF8, IRGQ, ISG20, ITGA5, KIAA0825, KIAA1614, KIF3A, KLF12, KLF4, KLHL24, KLK6, KPNA3, KRABD4, KRT6A, LAMC1, LAMP1, LBR, LETMD1, LGALS1, LIG1, LILRB2, LILRB5, LMTK2, LRRC17, LRRC8E, LTBP2, LTBR, LUM, LYN, MAGED2, MAPK1, MAPKAPK3, MAPRE2, MARCKS, MAST1, MCM10, ME1, MECR, MEF2C, MEIS2, MEOX1, MICB, MIXL1, MMAA, MMP11, MOB1B, MRI1, MRTO4, MT1G, MTA1, MTHFD1, MUC20, MVD, MXRA7, MYCN, MYL4, MYO1A, MYO5B, NASP, NCOR1, NCS1, NDC1, NDC80, NDUFAF4, NDUFAF7, NDUFB2, NET1, NETO2, NLRC4, NME2, NPY, NR2F1, NR4A2, NREP, NSD2, NSG2, NUAK1, OBSL1, OGFRL1, OPLAH, OPRL1, OPTN, OR5A2, OR5M3, OR6M1, OTUB2, PABPN1, PAPOLA, PAQR5, PARD6B, PCDH7, PDE4C, PDIA3, PDIA4, PDK1, PEX3, PHLDB2, PIGC, PIP4K2A, PIR, PJA2, PLA2G3, PLEC, PLEKHA2, PLEKHO2, PLIN4, PLK2, PLK4, POLE, POLH, POLQ, POLR2A, POU3F1, PPARG, PPM1D, PPM1K, PPP2R5B, PRKCA, PRKCSH, PRPF18, PSCA, PSMB8, PSMC2, PSRC1, PURB, QSOX1, RAB11FIP1, RAB29, RAD54L, RAMP3, RANBP17, RASGEF1A, REN, RFK, RFLNB, RFX1, RIC8B, RIDA, RIN2, RIOK2, RIPK4, RIT2, RPL13, RPL22L1, RPL36AL, RPP40, RPRD1B, RPS28, RPS6KA3, RRP12, RWDD2A, RWDD3, RXFP1, RXRB, S100A6, SAP30BP, SART3, SC5D, SCFD1, SCGB2A2, SCN1B, SCO2, SEC11A, SEC11C, SEC61A1, SEC63, SELENOW, SENP7, SERPINA3, SERPINI2, SET, SFPQ, SHH, SHMT1, SLC12A2, SLC12A4, SLC18A2, SLC1A5, SLC22A9, SLC27A2, SLC29A2, SLC38A12, SLC39A6, SLC39A8, SLC3A2, SLC48A1, SLC4A1AP, SLC7A7, SMOC2, SMTN, SNAI2, SNRPN, SNX16, SNX21, SNX7, SOX12, SPEG, SPPL3, SRP9, SSB, ST14, STARD10, STING1, STK39, STN1, STON2, SUCLG2, SUMO1, SV2B, SYNDIG1L, SYNJ2, TAF4, TAF9B, TBCD, TCEA1, TEK, TERF1, THOC2, TIPIN, TM6SF1, TMEM121, TMEM156, TMEM167B, TMEM37, TMEM45A, TMEM64, TMEM80, TMPRSS3, TNFRSF10A, TNK2, TNKS2, TOMM20, TPST1, TRA, TRAPPC12, TRIM52, TRIP6, TSC22D1, TSKU, TSR1, TUBA4A, TXNIP, TYK2, TYR, UBE2D3, UBE2N, UCK2, UGCG, USP1, USP43, USP46, VCL, VEGFA, WDFY3, WDR36, WDR45, WEE1, WIPF1, WNT5A, XBP1, XPNPEP3, YY1, ZC3HAV1, ZCCHC8, ZHX1, ZNF263, ZNF326, ZNF532, ZNF618, ZNF644

Column: ADVS-8-2101458-s006.xlsx-S_Table_8_1_TCGA-Unnamed_235
Caption: Supporting Table 8.1  Click here for additional data file
Genes (470): AASS, ABCA3, ABCB8, ABCC5, ACO2, ACSL6, ACVR1B, ADAM17, ADAM9, ADAMTS1, ADD3, ADGRB1, ADH1C, ADNP, ADRM1, AEBP1, AFF3, AGPAT1, AK2, AKIP1, ALDH6A1, AMBP, ANG, ANKRD28, APOBEC2, APOBEC4, APOD, APPBP2, ARMCX1, ARRB1, ASXL2, ATP6V1E1, ATP7A, ATRNL1, ATXN7L3B, AURKAIP1, AVL9, AVPI1, B4GALT4, BACH2, BAX, BCAP31, BCAR3, BCORL1, BIRC5, BNC1, BNIPL, BRCA1, BTAF1, BTG1, BUB1B, C4BPA, CABIN1, CCDC137, CCDC68, CCN2, CCR1, CD27, CD5, CD55, CD63, CD9, CDC7, CDCA4, CDK14, CDKN1A, CEBPA, CEBPB, CELF1, CELF2, CERS1, CERS6, CFAP47, CHID1, CHMP2A, CLDN1, CLEC7A, CLIP3, CMAS, CNFN, CNN3, CNPY2, COL3A1, COL7A1, CPEB4, CRELD2, CRIP2, CRIPTO, CSF2, CSTF3, CTSH, CTSK, CUX1, DAAM2, DCAF7, DDIT4, DDR2, DECR2, DEFB121, DENND5A, DERL1, DGKD, DHX29, DNAJA3, DPH3, DPH6, DPP3, DSG2, DSTN, DTL, DUSP1, DUSP6, ECI2, EFHC2, EFNA3, EFNA5, EI24, EID1, EIF2AK3, ELP5, EOLA1, EPAS1, EPB41, EPHA1, ERCC6L, ETF1, ETFA, FABP4, FAM3A, FASN, FBXL5, FCRLA, FKBP15, FMNL1, FOLR2, FOXA1, FSCN1, FSTL3, FZD5, G6PC2, G6PC3, GALNT14, GATA3, GATM, GFUS, GGA2, GGNBP2, GLRX, GNA12, GNAS, GNB4, GP1BA, GPT2, GREB1, GSTA4, GTPBP3, GUK1, H2AC11, H2AZ2, HAT1, HBEGF, HCAR1, HEATR1, HERC2, HILPDA, HIPK2, HK2, HLA-DOB, HMCES, HNRNPDL, HSP90AA1, HSP90AB1, HSPA9, ID1, IER5, IFI16, IFI44, IFNG, IGF2, IGFBP3, IKBIP, IL11, INF2, INS-IGF2, INTS9, IRF2BPL, IRS1, ITPR1, JAK2, JUP, KBTBD6, KCNMA1, KDM7A, KIF11, KIF3A, KISS1, KLF4, KMO, KRT18, KRT6A, KRT7, LANCL3, LCP1, LDLR, LDLRAD4, LITAF, LLGL2, LMBRD2, LMCD1, LNX1, LRCH2, LRRC15, LRRN3, LYRM2, MAD2L1, MAOA, MAP4K5, MBD4, MBNL3, MBP, MDM2, ME3, MED1, MEIS2, MFSD1, MGST2, MICOS10, MITF, MLH1, MNS1, MOK, MPHOSPH9, MRPL13, MRTFA, MTAP, MTBP, MTHFD2, MUC7, MVK, MYH9, NAB1, NAGK, NCAPH2, NCDN, NDUFS2, NEUROG3, NFAT5, NIF3L1, NME7, NMRK1, NPEPPS, NPM3, NPS, NPVF, NR2C2, NR4A3, NRCAM, NTRK2, NUCLEOLIN, NUDT9, NUP43, OPRM1, OR10G4, OR5A1, OR5M11, PAEP, PAN2, PAQR3, PARN, PARP1, PCBP1, PCDHA9, PDAP1, PDE4DIP, PDHX, PF4, PHLDA3, PHYHIP, PIGF, PIK3R3, PIKFYVE, PINX1, PLAUR, PLCB1, PLCB2, PLCB4, PLEK, PLEKHB1, PLEKHG3, PLK2, PLSCR1, PLXDC2, PLXND1, PMAIP1, PMEL, PMM2, PMP22, POLD4, POLR1G, PPIL1, PPP4R2, PRAMEF10, PRDM1, PRKCD, PRKRA, PRPS2, PRSS23, PSAP, PSAT1, PSMB5, PSMC3, PSRC1, PTAR1, PTPRE, PTPRZ1, PWP2, PYM1, PYROXD1, QPRT, RAB5C, RAC1, RAC2, RAD54B, RALGDS, RANBP9, RBFOX3, RBM47, RC3H2, RCC1, RCOR1, RGS1, RIN1, RNASE4, RNF11, RNF212, RPH3AL, RPL23, RPL28, RPS29, RRAGD, RRN3, RRP12, RUFY2, S100A10, SCRT2, SDC4, SDHD, SEC13, SEMA6A, SERPINA3, SERPINF1, SERPINI2, SESN2, SGMS2, SH3RF1, SHMT2, SKA1, SKA2, SLBP, SLC18A3, SLC1A5, SLC20A1, SLC22A9, SLC25A40, SLC25A46, SLC35H1, SLC39A6, SLC39A8, SLC3A1, SLC7A11, SLC7A6, SLPI, SMOC2, SMPDL3B, SOX13, SOX7, SPART, SPG21, SPINT3, SPON1, SPP1, SRD5A1, SRP19, SRPRB, SRPX, SSX3, ST8SIA4, STARD13, STAT1, STAT6, STC1, STIL, STX11, SYNGR1, TAAR2, TARDBP, TCF15, TCF7L1, TCL1A, TEKT1, TENM2, TENT5A, TFAP2C, TGIF1, THBS2, THY1, TIMP2, TM4SF18, TMEM47, TMPO, TMPRSS7, TMX4, TNFAIP2, TNFRSF9, TNFSF4, TNIP3, TOMM34, TOP3A, TPP1, TPT1, TRH, TRIM2, TRPS1, TSPAN13, TSPAN4, TUBB, TUBGCP3, TXNIP, UBA2, UBA52, UBAP2, UBE2D3, UCHL5, UCP3, UGP2, UPP1, UROS, USP8, VAMP5, VEGFA, VIRMA, VPS11, VPS13D, WASL, WDR33, WDR45B, WFDC1, WNT10A, WNT7A, WTAP, WWTR1, XIAP, XPNPEP1, XRCC3, YES1, ZBTB47, ZDHHC18, ZFP36L2, ZMPSTE24, ZMYM5, ZMYM6, ZNF253, ZNF354B, ZNF473, ZNF516, ZNF654, ZNF703, ZNF704, ZNF93, ZNHIT3

Column: ADVS-8-2101458-s006.xlsx-S_Table_8_1_TCGA-Unnamed_236
Caption: Supporting Table 8.1  Click here for additional data file
Genes (471): ABCA1, ACLY, ACSF2, ACTR3, ACYP1, ADAM9, ADAP2, ADGRG2, AGBL5, AIF1, AK8, AKAP1, AKIRIN2, AKR7A2, ALDH8A1, ALDOC, ALPK2, AMOT, AMZ2, ANAPC5, ANXA10, ANXA2, AOAH, APOA1, APOB, APOBEC3C, ARHGEF12, ARPP21, ARRB2, ARV1, ASMTL, ASTL, ATP2B1, ATP5F1C, ATP6AP1, ATP6V0B, B4GALT3, B4GALT5, BET1, BEX5, BIRC5, BLM, BMP2, BNIP3L, BTN3A1, BTRC, C3, C4BPB, C6, C6orf62, CABYR, CACNB2, CADM3, CAMSAP1, CAMSAP3, CAPNS1, CAPZA3, CARTPT, CBLN3, CCDC92, CCNA2, CCNG1, CCNL2, CCPG1, CCT2, CCT8, CD68, CD72, CD9, CDH11, CDH22, CDH3, CDH5, CDK17, CEBPA, CELSR3, CEMIP, CENPA, CENPK, CEP170, CFAP52, CHMP2B, CHSY1, CIDEB, CILK1, CIMIP1, CITED2, CKLF, COA8, COL18A1, COL4A1, COL6A1, COMMD5, COPS3, COTL1, CPE, CPS1, CRADD, CRYAB, CSPG4, CTSC, CUL4B, CXADR, DACH1, DARS1, DARS2, DEFB123, DIS3, DLGAP5, DNAH9, DNTT, DOCK4, DPM2, DUSP15, DZIP3, EBP, ECM2, EFHD1, EIF2S1, EIF5B, ELK3, ELL2, EMP2, EOMES, EPHA4, EPHB4, EPM2AIP1, ERCC8, ERP29, ESRP1, ETF1, ETNK1, ETS1, ETV5, EYA3, F3, FADS3, FAM107A, FAM110B, FAM151B, FAM171A2, FAM181B, FAM3C, FBXW4, FCGR2B, FEN1, FERRY3, FGFR1OP2, FIG4, FILIP1L, FOSL1, FOSL2, FOXO4, FOXQ1, FRMD4B, FRMD6, FRY, GADD45B, GALNS, GALNT3, GEN1, GFUS, GHR, GIGYF1, GINS1, GK5, GLA, GLMP, GMPR, GOSR2, GPM6B, GRM4, GSTA4, GYS1, H2AC11, H2AC21, HAUS6, HDGFL3, HEXB, HLA-DPB1, HMGA2, HOPX, HOXB9, HOXC9, HS3ST6, HSPA12A, HSPA14, HSPA1B, HSPA2, HSPA9, IFI44L, IFNGR1, IFT74, IGF2R, IKZF4, IL1B, IL1RAPL2, INSL3, INSL6, INSR, ITGA3, ITPR1, JAG1, KCNG1, KCTD14, KDM5B, KIAA0040, KIF18B, KIF1C, KLHDC10, KLHL29, KPNA1, KRT17, KRT8, LAMC1, LAMTOR4, LAT2, LDLR, LGI1, LLGL2, LMCD1, LPAR2, LPP, LPXN, LRIG1, LRP5, LRRC20, LRRC58, LTB4R, LY6E, MALL, MAN2A1, MCF2L2, MCM4, MCM6, MDC1, MED12, MED18, MED22, MET, METAP1, MFSD12, MGAT2, MGLL, MPL, MPP7, MPZ, MRI1, MRPL23, MRPL38, MSMO1, MTAP, MTRF1L, MVD, MYBL2, MYH14, MYRF, NAALAD2, NDUFB5, NEFM, NHLH2, NIPAL4, NKD2, NME7, NPY, NQO2, NR1H2, NR4A2, NR4A3, NUP153, NUP155, NUP62, OCRL, OPN1LW, OR10G7, OR4D6, OR5K2, ORM1, OSBPL2, OXCT1, OXT, P4HA1, PABPC1, PADI4, PAPPA, PAX7, PCDH9, PCDHB15, PCDHGC4, PDGFC, PDK4, PHACTR2, PHF3, PHLDA3, PIGH, PIK3IP1, PIN4, PIR, PKP4, PLEKHG1, PLK1, PLXDC2, PNP, POFUT3, POLR2C, PON2, PPFIA1, PPID, PPM1N, PPRC1, PRDX3, PRDX4, PRKAG2, PRKX, PROX1, PRRT3, PSD, PSMB6, PSMB9, PSMC4, PSMD11, PSPH, PTPN1, PTPRF, PTS, PUDP, PUM2, PWP2, PXDN, PYROXD2, RAB15, RAB27B, RAB29, RAB6B, RAD1, RALGDS, RBM25, RBM4, RBM6, RDH11, RERGL, RETREG1, RFC5, RFTN1, RGS20, RGS7BP, RICTOR, RILPL2, RNF14, ROPN1L, RPL30, RPL32, RPS19BP1, RPS6KA1, RRAGD, RUNDC3B, RWDD3, SCAMP5, SCFD1, SENP6, SERBP1, SERPINB4, SET, SETMAR, SGK1, SGPP1, SGSM2, SH3TC1, SHMT1, SHPK, SIDT1, SKIC3, SLC12A9, SLC13A2, SLC22A2, SLC25A40, SLC4A7, SLC6A8, SLC7A2, SLC7A5, SLC9A6, SLF2, SMAD7, SNRNP48, SNRPA1, SNRPD3, SNW1, SOCS3, SOX15, SPAG5, SPAM1, SPARC, SPCS1, SPDL1, SPON2, SPRY2, SPTBN1, SQSTM1, SREBF1, SRP68, SRSF3, ST6GAL1, STC1, STX18, STXBP2, STYK1, SVEP1, SYT12, SYTL1, TBK1, TCAF1, TCEA3, TEAD1, TGM2, TIPIN, TJP2, TLE1, TM2D1, TM2D2, TMBIM6, TMED10, TMEM123, TMEM132E, TMEM47, TMPRSS12, TNFAIP8, TNFRSF12A, TNFRSF21, TNFSF13, TP53INP1, TPCN1, TPO, TRAIP, TRIM26, TRRAP, TSC1, TSPAN1, TTI1, TXNIP, UAP1, UBA7, UBE2A, UBE2L6, UBE4B, UBR3, UBXN1, UCK2, UNC119, UNC5B, UNC5C, USP34, VEGFA, VEGFC, VIPR2, VPS11, VPS41, WDHD1, WTAP, WWC1, XPNPEP2, ZC3H6, ZC3HAV1L, ZFAND4, ZNF165, ZNF274, ZNF454, ZNF703, ZNHIT3, ZPBP2, ZSCAN5B, ZSWIM6

Column: ADVS-8-2101458-s006.xlsx-S_Table_8_1_TCGA-Unnamed_237
Caption: Supporting Table 8.1  Click here for additional data file
Genes (464): ABCB7, ABTB2, ACP2, ACSS1, ACVRL1, ADD2, ADRM1, AKAP1, AKAP11, AKAP12, ALKBH3, ALPG, ANKRD30B, ANTKMT, AP3M1, API5, APLNR, APOLD1, ARF6, ARHGAP25, ARHGEF10, ARHGEF18, ARVCF, ASB6, ASPM, ATP2A3, ATP5PB, ATP6V1A, AZGP1, B3GALNT1, B4GALT2, BCL2L1, BCL2L2, BCORL1, BDP1, BEX3, BICRAL, BMP1, BRAF, BRCA2, BTG2, BUB3, C10orf62, C19orf47, C5, CACHD1, CACNA1D, CAMSAP1, CAMTA2, CAND2, CAPN6, CASP1, CASP5, CAV2, CAVIN1, CBR3, CCDC107, CCL13, CCL19, CCL2, CCL5, CCN1, CCN5, CCND1, CCNE2, CCR2, CD109, CD320, CD34, CDA, CDC42EP3, CDK19, CDKN1A, CEACAM5, CELA1, CELF2, CFAP73, CGB5, CHAF1A, CHD1L, CHI3L2, CHML, CHST11, CHST2, CLCN5, CLDN1, CLDN18, CLDN7, CNN2, COL4A2, COL4A6, COL5A2, COL5A3, COL6A2, COPA, CORO1C, COX18, CSNK1G3, CTBP1, CTSB, CTSE, CUTA, CXADR, CYB5R2, DAZAP1, DDOST, DDX18, DDX31, DDX60, DEFB124, DGCR2, DHRS7B, DHX35, DLGAP5, DMWD, DNAJB6, DNAJB9, DNASE1L3, DPH2, DUSP1, DUSP9, EBP, ECD, ECI1, ECI2, ECT2, EDN1, EIF2S1, EIF3A, EIF3I, ELOVL6, EME1, EMP1, EMP2, EMP3, ENAH, ENDOD1, ENTPD2, EPRS1, ERBB2, ERP29, EXTL3, EYA1, FAM162A, FANCC, FAR2, FARP2, FAXDC2, FBLL1, FBN1, FBXO5, FBXW11, FCAR, FILIP1L, FNDC11, FOXC2, FRMD3, FRMD4B, FRMPD2, FRYL, FSCN1, GAB2, GABARAPL2, GAD1, GADD45B, GALNT1, GCH1, GDF10, GHRL, GLCCI1, GLS, GNA13, GOLGA2, GPR31, GPX2, GPX7, GRB2, GREM1, GRM5, GSTT2, GTF3A, GUCA2B, H2AX, H4C11, HAND1, HDAC9, HEBP2, HHEX, HINT3, HMGB3, HOOK1, HOXA4, HP, HPS3, HSPD1, HYCC2, IDH1, IER5, IFIT2, IFRD1, IFT81, IKZF3, IL10RB, IL11, IMPACT, IMPDH2, INHBA, INPP1, INSL5, IPO5, IQCK, ISG20, ITGAV, ITGB5, ITPR3, JADE2, JTB, KCNJ3, KCNMB4, KDM1A, KDM6B, KITLG, KLHL21, KRT2, LCN2, LDB2, LRPPRC, LRRC71, LSM10, LSM5, LTB, LYST, MADD, MAFG, MALSU1, MAP2K1, MAP3K14, MAP3K5, MAST4, MCM4, MCM6, MED9, MEF2A, MEF2C, MEGF9, MELK, MEX3B, MGAT2, MICAL1, MLLT11, MMP2, MOAP1, MOCOS, MPDZ, MRC1, MRPL54, MRPS9, MSANTD3, MSANTD4, MSH6, MSI1, MTFMT, MTFR2, MTM1, MTSS1, MYBL1, MYH9, MYL9, MYO9A, NDUFB7, NDUFS6, NEU1, NEXN, NFATC2IP, NFIA, NIPBL, NNT, NOA1, NOVA1, NR1H2, NSMAF, NTN1, NUCB2, NUP107, NUP54, NXPE4, OAS2, OCA2, OMG, OPLAH, OPRPN, OR2H2, OR4D11, OR51B4, OR5V1, OR6S1, OR8B3, ORMDL2, OSR1, OXCT1, OXTR, P2RY14, P3H3, PALD1, PARD6B, PAX4, PAX5, PC, PCDH11Y, PCDHA5, PCK1, PCNA, PCP4, PCSK6, PDLIM3, PELI1, PGAP6, PGM1, PHC1, PI4K2A, PID1, PIRT, PKIB, PLAUR, PLIN4, PLPP1, PMAIP1, PNPLA6, POC5, POGLUT1, POLA1, PPIP5K1, PPM1D, PPP1R12A, PPP1R12B, PRDX3, PRIM2, PRKACG, PSIP1, PSMC5, PTGER3, PTGES, PTGFR, PTPN3, RAB14, RAB42, RAD51AP1, RAD51C, RAD9A, RANBP6, RARRES2, RBM28, RELB, RGR, RGS20, RGS9, RHOT1, RIGI, RND1, RPAP3, RRS1, RUBCN, S100A10, SAC3D1, SAMHD1, SELENOP, SEMA6D, SERINC3, SERPINE2, SETX, SFTPC, SFTPD, SIRPA, SIX2, SLC10A1, SLC16A3, SLC25A11, SLC38A10, SLC7A5, SMCO4, SMG1, SNAP25, SNED1, SNRPA, SNRPC, SNX1, SNX15, SNX2, SOAT1, SOD2, SOSTDC1, SPAG9, SPAST, SPATA31A3, SPCS2, SPIN4, SRC, SSR1, ST14, ST6GAL2, STAT5A, STK11, STK17B, STX7, SYNGR2, SYNJ2BP, SYT12, TAL1, TBC1D2B, TBX2, TCL1B, TEAD4, TFB2M, TFPI2, TLE1, TLE4, TM4SF1, TMC6, TMEM170A, TMSB10, TMT1A, TNFAIP8, TNFRSF10D, TNS1, TOP2A, TOP2B, TPR, TRIM2, TRIM23, TRPC1, TSHZ2, TSPAN9, TST, TTN, TXNIP, TXNL4A, UBE2E1, UBE3B, UPK3BL1, URB1, USP18, UXS1, VANGL2, VDAC3, VDR, VEGFB, VRK1, VRK3, VSIG1, WBP4, WDR33, WDR46, WIPI2, WNT2B, WSB2, ZCCHC14, ZKSCAN5, ZMYND10, ZNF157, ZNF23, ZNF362, ZNF623, ZNF747, ZSCAN26

Column: ADVS-8-2101458-s006.xlsx-S_Table_8_1_TCGA-Unnamed_238
Caption: Supporting Table 8.1  Click here for additional data file
Genes (458): AAK1, ABCC6, ACAA2, ACE, ADCY6, ADGRL1, ADGRL2, ADRA1A, AGBL5, AHCYL1, AIMP2, ALDH16A1, AMN, ANKRD6, ANO1, ANXA1, APBB1, APOBEC2, ARF6, ARHGEF40, ARID5B, ARL4C, ARMC1, ARTN, ASPRV1, ATG13, ATG4D, ATL2, ATN1, ATP6V1G2, ATXN3, AZGP1, BACH1, BASP1, BATF3, BAZ1A, BAZ1B, BBIP1, BCAR1, BIVM, BLTP1, BRAF, BSPRY, C11orf58, C14orf93, C17orf58, C1R, CA12, CABYR, CACNA1E, CAPRIN2, CAV1, CBX3, CC2D1A, CCDC59, CCK, CCNB2, CCNE2, CD14, CD164, CD200, CD22, CD3D, CD44, CD84, CDC27, CDC42EP4, CDH5, CEP152, CEP72, CEP85, CERS6, CFB, CFLAR, CHI3L1, CLDN11, CLGN, CLTA, CNN1, COL15A1, COL4A1, COL4A3, CORO1A, CORO2A, COX6A1, CPLX1, CPSF4, CREBZF, CRIP2, CROT, CRYM, CST2, CSTA, CTPS1, CTSB, CTSD, CTSG, CTSS, CYCS, CYLD, CYP2E1, CYP39A1, CYP7B1, CYTH4, CYTIP, DAP3, DEFA1B, DEFB125, DEGS2, DENND1B, DENND5B, DHFR, DHH, DNAJC9, DPYSL3, DUSP1, EBF1, ECI2, EFHD2, EGLN3, EHMT1, EIF5, EMG1, EPS8L1, ERRFI1, FADS3, FAM184B, FAM219A, FAP, FBP2, FCRLA, FEN1, FGFBP1, FILIP1L, FMO2, FNDC3B, FOLR1, FRZB, FSD1, FSTL1, FYN, FZD7, G6PC3, GAL3ST1, GCGR, GCNT2, GDF10, GJD2, GLA, GLT8D1, GNG7, GNS, GOLM1, GPATCH4, GPD2, GPRASP2, GRM2, GSTP1, GTPBP10, GTPBP6, GZMB, HACD4, HCN2, HDHD2, HERC4, HEY2, HHEX, HLA-DQB1, HLA-DRA, HOXC4, HPCAL1, HS6ST1, HSPA2, HSPE1, ICA1, ICAM4, IER3IP1, IFIT1, IFNB1, IGF2BP1, IGF2BP3, IGFBP7, IGL, IKZF1, IL10RB, IL31RA, IL7R, ING3, INSL6, IPO5, IRAK3, IRF7, IRX5, ISL1, ITGAL, ITPKB, IVNS1ABP, JADE2, KAT6A, KCNN1, KCNQ4, KDELR3, KDM2A, KIF23, KIF3A, KIZ, KPNA5, KRT15, KRT23, L3MBTL4, LARP1, LEF1, LMNB2, LPAR6, LRIF1, LRIG3, LRRN1, MAG, MAGED1, MAGEE2, MAL2, MAP2K3, MAPK11, MAPK13, MAPKAPK3, MCM5, MCM7, MCMBP, MED23, MEGF11, METTL1, MIB1, MICAL2, MIDN, MMP8, MMUT, MOK, MPRIP, MRPL19, MRPL38, MRPL39, MRPL57, MRPL9, MRPS6, MRS2, MSX1, MT-ND4L, MTERF4, MTFR1, MTX3, MYL12A, MYL2, MYO5B, NAT9, NDC80, NDUFB1, NDUFS6, NEU2, NEUROD2, NFATC1, NFIC, NFYA, NOXO1, NPY1R, NPY5R, NR1H4, NR2E1, NRG1, NSUN2, NTN4, NUCB1, OLAH, OMP, OPN5, OR13D1, OR8A1, ORMDL3, OXR1, P2RY1, PAM, PARD6A, PARM1, PARP1, PAX3, PBK, PCDHA6, PDE5A, PDE6D, PHB2, PHLDB1, PIK3R5, PLAGL1, PLPP1, PLXNA3, PM20D2, PMM1, PMS1, PNPLA8, PNRC1, POC1B, POFUT1, POLA1, PON2, PPARD, PPP1R7, PPP2R2A, PPP2R5A, PRAM1, PRDX1, PRIM1, PRKAG2, PRKCH, PSMC6, PSMD8, PTDSS1, PTGS2, PTTG1, PURG, RAB35, RAB6C, RAB8B, RABEP1, RABGGTA, RAD54B, RAD54L, RASSF4, RBM14, RCAN3, RELL1, REPIN1, RHO, RNF24, RNFT1, ROR2, RPL23A, RPL30, RPL32, RPL37A, RPL7, RPS16, RPS27A, RPS6KA5, RTF2, RUNX1, S100B, SAMSN1, SAP30, SCG2, SCRG1, SDHB, SDK2, SEMA4G, SEMA5A, SERPINE1, SERTAD1, SFXN3, SHOX2, SIAE, SIDT1, SKIC8, SLC11A2, SLC16A3, SLC25A17, SLC25A35, SLC25A6, SLC26A2, SLC2A4, SLC2A6, SLC30A1, SLC38A2, SLC39A14, SLC46A3, SLC67A1, SLC6A5, SLC7A2, SLITRK1, SMARCA2, SMOX, SNRNP70, SNRPB2, SNX16, SOCS2, SOCS3, SOSTDC1, SPCS2, SPINK2, SPON1, SPRY2, SQOR, SSBP2, ST3GAL1, ST3GAL6, ST8SIA2, STOM, SULF1, SULT1A2, SYNDIG1, SYT15, TAB2, TACC3, TAFA4, TCEAL7, TCF4, TENM2, TFAP4, TG, TGFB1I1, TGFBR1, THYN1, TK1, TMBIM6, TMEM138, TMEM38B, TMEM86A, TMT1A, TMX4, TNFRSF17, TOP1, TOP2B, TPST2, TRAM1, TRAPPC10, TRIM37, TRMT6, TSHZ2, TSPAN7, TST, TTN, TWSG1, TYSND1, UBE2E1, UBE2N, UBL3, UGT8, UNKL, UTP3, UTY, VCAN, VIM, VKORC1L1, WASHC3, WDR55, WNT5B, XCL1, YPEL1, YRDC, YWHAH, ZBTB18, ZC3H4, ZFAND5, ZFP36, ZFP37, ZNF148, ZNF211, ZNF365, ZNF367, ZNF397, ZNF91

Column: ADVS-8-2101458-s006.xlsx-S_Table_8_1_TCGA-Unnamed_239
Caption: Supporting Table 8.1  Click here for additional data file
Genes (448): ABCB1, ABCG1, ABHD17A, ACACB, ACAD10, ACOX1, ACRBP, ACTA2, ACTG1, ADAD1, ADAM12, ADAMTS2, ADCY3, ADGRG1, ADM, AFF1, AGO2, AHCY, AKR1C3, ALCAM, ALDH1A1, ANGPTL7, ANKRD29, ANLN, APOC2, ARAP3, ARRDC3, ARVCF, ASB13, ASB6, ASXL1, ATM, ATOSB, ATP5MC2, ATP5MC3, ATP6V0E1, ATP7A, ATP9B, AXL, B4GALT5, BAX, BCL2A1, BCL2L1, BCL7A, BCL7C, BEAN1, BEX1, BHLHE40, BIRC3, BRAT1, C11orf58, C1GALT1, C1S, C1orf216, C4BPB, C8orf33, CARHSP1, CCN4, CCNC, CCND1, CCND2, CCP110, CCR6, CCT7, CD109, CD164, CD28, CDC42EP3, CDK16, CDKN2B, CEBPA, CENPM, CETN3, CFL2, CH25H, CHI3L2, CKS1B, CLNS1A, CLSPN, CLU, CNGB1, CNN1, CNOT2, COL4A4, COL9A3, CORO1C, COTL1, CPB1, CPEB3, CPS1, CREB3L2, CREBRF, CREBZF, CTBS, CTPS1, CTSO, CXCL12, CXCL5, CXCR2, CYP4V2, DCAF13, DCAF4, DDIT3, DDX21, DDX39A, DEFB128, DEFB4B, DHCR7, DIDO1, DOCK5, DOCK9, DOT1L, DPT, E2F4, ECI2, EHBP1, EHD3, ELAVL2, ELOVL6, EMP3, EPG5, EPRS1, ERCC1, ERCC6, EXOC3L2, F2RL3, F5, FAM217B, FAM3B, FAM3C, FASTKD2, FBXO34, FCRLA, FES, FEZF2, FGB, FGD2, FGF1, FGF11, FGF8, FNBP1, FOXP1, FPR3, FREM2, FRZB, G3BP1, GADD45B, GAS7, GATAD2A, GHITM, GLO1, GMFB, GMPR, GMPS, GNAI1, GNG10, GNS, GPATCH4, GPX5, GRAMD4, GREM2, GRID2IP, GYG2, GZMK, H1-1, H1-3, H2AC20, H2BC5, H4C2, HACD4, HAUS7, HDAC9, HELB, HEY1, HLA-DRB4, HMGCS1, HOOK1, HRH2, HSD17B11, HSPA13, HTRA2, HUNK, HYAL4, IGDCC4, IGF2, IGFBP7, IL17RA, IQUB, IRS1, IRX6, ISM1, ITGA6, ITGB5, KAT6A, KCNMA1, KCNN3, KCTD12, KIF4A, KIR2DL1, KISS1R, KLHL13, KLRC1, KRT18, KRTAP13-1, LAMA5, LCP1, LGALS1, LGMN, LHPP, LIMK2, LMAN1, LRIG1, LRRC14, LRRFIP1, LSM3, MAF, MAFB, MAGEA12, MAK, MAOA, MATN3, MAZ, MCC, MCM4, MED29, MEIS2, MEST, MET, MGLL, MGST3, MICAL3, MLKL, MMP1, MORF4L2, MRPL48, MSH3, MT1X, MTPAP, MYADM, MYB, MYL12B, MYL7, MYRF, NAA20, NCF2, NCK2, NDUFA8, NFYA, NLN, NNMT, NQO1, NR2F2, NRDC, NRIP3, NRP1, NSF, NUPR1, NUSAP1, NXF1, OAS3, OGFOD3, OLFM2, OLFML2B, OR52A1, OR52A5, OR6C1, P2RY2, PAG1, PAGE1, PARM1, PCLAF, PECAM1, PEX3, PFKL, PHC1, PID1, PIDD1, PLAU, PLEKHO1, PLIN3, PLXNC1, PMAIP1, PMM2, POC5, POLD2, PPBP, PPM1B, PPM1E, PPP1R14B, PRKACA, PRKACB, PRNP, PROK2, PRR16, PSMA4, PSMC2, PSMC3IP, PSMD1, PTGES, PTGR1, PTGR3, PTGS1, PTH2, PTP4A1, PXDC1, PXK, R3HDM4, RAB31, RAC3, RALYL, RASL11B, REG1A, REP15, RGMA, RIDA, RIT1, RLN2, RNF141, RPL14, RPL36A, RPS15A, RPS26, RPS28, RPS6KA1, RPTN, RUSC1, RUSF1, RXYLT1, SAC3D1, SAMM50, SCCPDH, SCYL3, SDHB, SEC22A, SELENOP, SEMA3F, SERPINB10, SERPINB3, SERPINB6, SERPINE1, SF3B4, SFRP1, SH3PXD2A, SHCBP1, SHMT2, SIDT2, SIRPB1, SLC16A3, SLC25A40, SLC25A43, SLC28A2, SLC35A3, SLC45A3, SLC6A13, SLC7A5, SLCO4C1, SMOC1, SMTNL1, SP110, SP3, SPARC, SPNS2, SPON2, SPP1, SREK1, SRM, SRSF5, SRSF7, SRSF8, SSPN, ST6GAL1, STAM2, STARD3, STAT3, STK17B, STRN3, STX1A, SULF2, SULT1A1, SUMO1, SYCP1, SYN1, SYNCRIP, SYT11, SYT4, TACC3, TAPBP, TBC1D7, TCAF1, TCF4, TDP1, TDRD9, TENM1, TENT5C, TERF1, TET2, TIMM17A, TINF2, TMC4, TMC6, TMPO, TNF, TNFRSF11A, TNFRSF12A, TNFRSF19, TNFSF10, TNPO1, TOP1, TOP2A, TOX4, TP53, TP63, TPX2, TRAFD1, TRIP10, TRNP1, TSPAN11, TSPAN5, TSPYL2, TSTD1, TTL, UBE2G1, UBE2U, UBL3, UPP1, UQCRFS1, USP15, VPREB1, VPS50, WBP11, WBP1L, WDR11, XRCC3, XYLT2, ZBED2, ZC3H3, ZDHHC21, ZDHHC9, ZFAND2B, ZMIZ1, ZMYND8, ZNF2, ZNF202, ZNF253, ZNF30, ZNF534, ZNF77, ZWILCH

Column: ADVS-8-2101458-s006.xlsx-S_Table_8_1_TCGA-Unnamed_240
Caption: Supporting Table 8.1  Click here for additional data file
Genes (450): AASDHPPT, ABCB10, ABCD3, ABLIM3, ACADVL, ACO2, ACP6, ACVR1, ACYP2, ADAM9, ADARB1, ADD3, ADGRG1, ADM, AGBL5, AGL, AKNA, ALDH3A2, ALOX5, ANAPC1, ANGPTL2, ANKRD46, APLN, APOLD1, ARHGAP30, ARPC4, ATP13A2, ATP5PO, BABAM2, BCL2L11, BEX3, BIRC5, BOLL, BPGM, BPIFB1, BRD8, BRIP1, C1D, C2orf68, C9orf78, CA9, CABYR, CACNA1B, CALCOCO1, CALD1, CAMLG, CAVIN2, CCDC6, CCND1, CCND2, CCT2, CCT6A, CD2AP, CD3E, CD55, CD72, CD83, CDC123, CDC42EP5, CDH15, CDK8, CDR2L, CELA1, CELF2, CENPA, CFHR3, CFL2, CHGA, CKS1B, CLU, CNNM1, COCH, COL1A2, COL2A1, COL4A5, COL6A2, COPZ2, CPB2, CRABP1, CRLF1, CRY1, CS, CSNK1G3, CTPS1, CTSC, CUX2, CXCL1, CYBRD1, CYP4V2, CYSRT1, CYTH4, CYTIP, DAB2IP, DAGLB, DCANP1, DCLRE1C, DCUN1D1, DDX19A, DEFB130A, DGAT2, DHFR, DHRS3, DKK3, DLAT, DNAH7, DNAJB14, DNPH1, DPM3, DPYSL2, DUSP10, DUSP7, EBF2, EGR3, EIF3K, EIF5B, ELL2, ENAH, EPB41L4A, ERH, ERO1B, ETV5, F12, FABP5, FANCL, FBXO38, FERMT1, FGFRL1, FGL2, FNBP1, FST, GADD45A, GAL3ST1, GALNT10, GALNT6, GAS2L3, GATM, GCM1, GEMIN4, GGA3, GHRHR, GIPR, GLOD4, GLS, GLT8D2, GNAI2, GPX3, GRM3, GSS, GSTA2, GSTM3, GSTO1, GSTT2, GUCY1A1, GZMA, H1-3, H2BC12, H4C7, HCLS1, HEXIM1, HJURP, HLA-DOA, HLA-DPB1, HLTF, HMGB1, HOMER3, HOXA2, HOXB5, HPCAL1, HRK, HSPH1, HYLS1, ICMT, ID2, IDO1, IFIT1, IFT20, IGFBPL1, IKBKB, IL18RAP, INHBE, INPP5J, ISM2, ITGA7, ITM2C, ITPR1, JPH1, KCND3, KCNS1, KDM4B, KEAP1, KIAA0232, KIAA0930, KL, KLF7, KLHDC9, KLHL18, KLRD1, KRT19, KRT35, LAMA2, LAMA5, LARP6, LHB, LIG3, LIMK2, LIPE, LMNB1, LOXL2, LPAR3, LRP8, LSM10, LY6E, LY75, LYN, LYPD1, MAL, MALL, MAP3K5, MAP4, MAP4K5, MAP9, MAPK11, MASP1, MAST4, MBIP, MBTD1, ME1, MED8, MESP1, METTL21A, METTL27, MGAM, MGAT4B, MIMS2, MIPEP, MIS18BP1, MLH3, MMP25, MN1, MORN3, MPI, MPL, MRPL47, MRPS22, MRPS35, MSRB1, MTHFD1, MTIF3, MTSS2, MYG1, MYL5, NACC1, NAP1L1, NAV1, NCF4, NCR1, NDUFAF1, NDUFV2, NFIA, NFYB, NGLY1, NMRK1, NOC4L, NOTCH1, NPL, NPR2, NPR3, NPY1R, NRIP1, NRXN1, NTN1, NUDT4, NUDT5, OAZ1, OGDHL, OGN, OPN1SW, OPRD1, OR4N2, OR51M1, ORC1, OTUB1, OTUD6B, P2RX6, P2RY4, PADI2, PAX3, PBX1, PCDH18, PCDHAC1, PCF11, PCOLCE, PDP1, PEA15, PEX11B, PHF11, PIM1, PKP4, PLAAT1, PLEKHG4, PLS3, PLTP, PNO1, POLA1, POLD2, POP5, POSTN, POU3F1, POU5F1, PPAT, PPP1R3B, PRIM2, PRKCZ, PRKG1, PRMT9, PRNP, PROS1, PSIP1, PSMB9, PSMD2, PSPC1, PTPN12, RAB22A, RAB3IL1, RACGAP1, RACK1, RAG1, RANGAP1, RASGRF2, RASSF2, RB1, RBM10, RBM26, REV1, RFX2, RHOA, RIIAD1, RIPK3, RPS7, RRN3, RTF1, RYR1, S1PR4, SCAF1, SCARB2, SDC1, SEH1L, SEL1L3, SELENOO, SELENOP, SEMA3A, SEMA3C, SEMA7A, SH2D1B, SH3YL1, SHC2, SHROOM3, SLC12A2, SLC25A44, SLC25A6, SLC28A1, SLC2A10, SLC2A3, SLC36A3, SLCO1C1, SLPI, SMAD3, SNRPN, SNX9, SPARC, SPARCL1, SPC24, SPIN1, SPON2, SPOP, SPTLC3, SRPK1, SRRM2, SRSF9, SRXN1, SSH2, SSPN, STAT6, STIM2, STMN2, STX3, STX5, SVIL, SYNGR1, SYNM, SZRD1, TALDO1, TAP2, TARS1, TAX1BP3, TBCA, TBCC, TDG, TEAD4, TECPR2, TFF1, TGM1, TIAM1, TIMM9, TM6SF1, TMED4, TMEM140, TMEM14A, TMEM158, TMEM171, TMEM216, TNFRSF10B, TOM1L2, TOMM40, TOX, TP53INP2, TPD52, TPM1, TPM2, TPPP3, TPST1, TPX2, TRAF4, TSC22D1, TSHZ3, TSTD1, TTLL12, UBA3, UBAC2, UBE2C, UBL5, UNC5C, UQCC5, USP8, UTP6, VAV1, VCL, VLDLR, WNT6, YAP1, YARS1, YTHDC1, YWHAE, ZBTB33, ZFP42, ZNF217, ZNF267, ZNF3, ZNF57, ZYX

Column: ADVS-8-2101458-s006.xlsx-S_Table_8_1_TCGA-Unnamed_241
Caption: Supporting Table 8.1  Click here for additional data file
Genes (456): ABCC5, ABL1, ABLIM1, ACADS, ACTB, ADAMTS3, ADCY1, ADCY3, ADGRA1, ADIPOR2, ADRA2A, AGL, AJUBA, AKR1D1, AKT3, ALB, AMDHD2, ANAPC15, ANXA7, API5, APOBEC3B, APOH, APRT, ARF6, ARHGAP1, ASS1, ATG3, ATP10B, ATP6V0E2, ATP7B, ATRX, AURKB, BAG4, BBS2, BCAS2, BCL2, BCL2L12, BDKRB1, BGN, BHLHE40, BNIP3, C1orf116, C6, CACNA2D1, CAPN2, CAPN3, CASP8, CBX4, CCL28, CCR1, CCT6A, CD74, CD9, CDA, CDC26, CDC7, CDH4, CDK16, CDK3, CEL, CELA2A, CKAP4, CKS2, CMPK2, CMTM8, CNKSR2, CNPY2, CNRIP1, CNTNAP1, COL18A1, COL1A1, COL27A1, COL4A6, COL5A1, COLEC12, COXFA4L3, CPA1, CPVL, CRABP2, CREBZF, CRYBA2, CSN3, CTSC, CTSD, CXCL16, DAB1, DBP, DCK, DCP2, DFFB, DHX9, DLGAP2, DLGAP4, DMWD, DPF2, DUSP23, DUSP4, DXO, E2F1, EDEM2, EEF1A2, EFNB3, EFR3B, EHD3, ELOVL2, EMILIN3, EMP1, ENTPD5, EOMES, EPM2AIP1, ERLIN2, ERRFI1, F3, FA2H, FAM3C, FBXW5, FCGRT, FES, FGF19, FGF21, FGFRL1, FLNC, FNBP1, FNBP1L, FOXK1, FOXN3, FPR1, FRMPD1, FZD1, GAB2, GALNT2, GAMT, GAPVD1, GBP4, GGA2, GGH, GID8, GLUD1, GLYAT, GMNN, GNAS, GNB4, GNE, GNG2, GOLGA5, GORASP1, GORASP2, GPD1, GPD2, GPRC6A, GRM8, GSTM2, GTSE1, H2AX, HAUS8, HIC2, HK2, HLX, HNRNPA1, HNRNPDL, HOXB6, HOXC6, HS6ST2, HSD17B1, HSPA1A, HSPA4, HTR5A, HTRA1, ID2, IFI44, IFNAR1, IGF1R, IL18BP, IL32, INPP5D, IQGAP3, ISL1, ISL2, ISOC1, JUNB, JUP, KCNK15, KDELR2, KDM4A, KHDRBS3, KIF11, KIF21A, KIF4A, KITLG, KLF11, KLHL3, KNL1, KRI1, KRR1, KRT34, LGALS1, LHFPL2, LMLN, LMTK2, LPP, LRATD1, LRFN4, LRIG1, LRP11, LSM11, LST1, LUC7L, LYRM9, MAFA, MANBA, MANSC1, MAP3K4, MAP3K5, MAP3K7, MARCKS, MARCO, MASTL, MCM2, MEAK7, MEF2C, MGAT3, MGAT5B, MKI67, MLH3, MMP10, MMP24, MMP9, MPC1, MR1, MRPS10, MSTO1, MTF1, MUC3A, MYD88, MYH11, MYO1E, MYOF, NBEAL1, NCK1, NEK4, NEUROG3, NHP2, NID1, NINJ1, NME1, NME5, NMU, NNMT, NOP16, NOP56, NPAS2, NPC1, NPHP3, NPTX2, NR3C1, NUBP2, NUDT3, NUPR1, OGA, OPA1, OR4D9, OR4K2, ORC1, OSBPL3, P2RY6, PAK1, PAQR4, PAQR9, PCCA, PCDH7, PCYT2, PDCD2, PDCD4, PDE1C, PDE5A, PDK1, PDK2, PDS5A, PECAM1, PELI2, PGBD3, PHIP, PHLDA2, PIKFYVE, PLAUR, PLBD1, PLCD3, PLEKHA1, PLK1, PLK2, POLE, POP1, POU3F1, POU4F1, PPFIA1, PPFIBP1, PPIB, PPL, PPP1R14D, PPP1R15A, PRIM1, PRKD2, PRKD3, PRKDC, PRMT2, PRPF19, PRRX1, PSAT1, PSRC1, PTHLH, PTPRH, PWWP2B, PXK, PXN, RAB38, RAB3GAP2, RABGAP1, RAD23B, RAPGEF3, RASGRP2, RB1, RBBP5, RBM4B, RBP4, RDH10, RFC3, RFXANK, RGN, RGS17, RHOBTB3, RHOC, RND3, RNF113A, RNF128, RNF144B, RNF6, RPGRIP1, RPL22, RPN1, RPP40, RPS6KA5, RRAD, RRP7A, RTN4, RUFY3, RUNX3, RYK, SACK1D, SCN3B, SCRN3, SDC3, SECISBP2, SELL, SEPHS2, SH3BP4, SH3GLB1, SH3YL1, SHISAL1, SLC24A1, SLC25A30, SLC25A4, SLC27A2, SLC29A2, SLC75A1, SLC7A6, SMAD4, SMIM3, SMPD1, SOAT1, SOD2, SON, SPATA2, SQSTM1, SRSF5, SRSF9, ST6GAL1, STAP2, STBD1, STK26, STK32B, STON1-GTF2A1L, STX4, SUN1, SYNM, TAF11, TBC1D10B, TBC1D9, TBP, TCF3, TGFBI, TGFBR2, TGIF1, TGM2, THEMIS2, TIGD6, TLK1, TLR10, TMA7, TMEM120A, TMEM132A, TMEM156, TMEM260, TMLHE, TNFRSF18, TNFRSF25, TNS1, TOR1A, TOX3, TPD52L1, TPH2, TRA2B, TRAF5, TRAPPC10, TRAPPC13, TRAPPC14, TRIM34, TRMT5, TSLP, TSPAN1, TSPYL4, TSSK2, TUBGCP2, TXNL4A, TYK2, UBE2E1, UBE2M, UBE2V2, UBL4A, UFSP2, UQCRC2, UTRN, VAMP5, VCAM1, VDAC1, VIM, VMA12, WDR54, WWTR1, XBP1, XRN1, YIPF5, YKT6, ZBTB16, ZBTB46, ZC3H4, ZCCHC10, ZHX2, ZMYM6, ZNF10, ZNF18, ZNF280D, ZNF283, ZNF395, ZNF420, ZNF430, ZNF557
